Paper: PMC8861300
Source: Rummagene, which extracts columns of genes from supplementary tables. Genes are given as human symbols even where the study used another organism, and not in the table's order.

Column: DataSheet1.docx-1-Gene
Caption: Click here for additional data file
Genes (21): ACYP2, AKAP10, APOE, ATP1B1, CACNA1D, CALN1, CALU, CTBP2, DNAJB4, DPY19L1, EXOC4, FOXO3, GATAD2A, HAX1, MAP2, MLLT10, PAX5, SDCCAG8, SKI, SPMIP2, STK24
